Paper: PMC10279839
Gene lists read by software from the paper's tables and supplementary files (Rummagene). Names were converted to human gene symbols, whatever the organism studied; row order is not kept.

Column: mmc2.xlsx-drugcor_TRPVs-Gene
Caption: Multimedia component 2
Genes (6): TRPV1, TRPV2, TRPV3, TRPV4, TRPV5, TRPV6
